Paper: PMC5501660
Source: Rummagene, which extracts columns of genes from supplementary tables. Genes are given as human symbols even where the study used another organism, and not in the table's order.

Column: pgen.1006820.s010.xlsx-S1_Table-S1_Table_Results_of_transcriptome_profiling_genetic_association_and_cis-eQTL_analyses_for_the_dysregulated_genes_in_SS
Caption: genes in our dataset, among which 57 genes are regulated by type I IFNs (**S1 Table**)  Results of transcriptome profiling, genetic association, and cis-eQTL analyses for the dysregulated genes in SS.(XLSX)  Click here for additional data file
Genes (71): AGRN, ANKRD22, ATF3, BATF2, CCL2, CCL23, CCL8, CD248, CMPK2, CXCL10, CYP4F22, DDX60, DHX58, DSC1, EIF2AK2, EPSTI1, ETV7, EXOG, FEZ1, GBP1, GBP5, GBP6, HERC6, HES4, IFI27, IFI44, IFI44L, IFI6, IFIH1, IFIT1, IFIT2, IFIT3, IFITM3, IRF7, ISG15, JUP, LAMP3, LAP3, LGALS3BP, LRRC26, LRRN3, LY6E, MMP28, MS4A4A, MT2A, MX1, NELL1, NRCAM, NTNG2, OAS1, OAS2, OASL, OTOF, PARP12, PARP14, PDGFRB, PLSCR1, RIGI, RSAD2, RSPH9, RTP4, SERPING1, SIGLEC1, SPATS2L, TIMM10, TNFAIP6, TRIM69, TTC21A, USP18, XAF1, ZCCHC2
